Gene lists read by software from the paper's tables and supplementary files (Rummagene). Names were converted to human gene symbols, whatever the organism studied; row order is not kept.

Genes (12): BRAF EGFR PIK3CA ROS1 ALK RET PTEN SLC34A2 MET MAP2K7 FGFR1 ERBB2
Column: path0232-0121.nxml--Target
Caption: assessment of protein expression by immunohistochemistry (IHC) to assess cell differentiation markers such as TTF**1**  Current molecular targets in adenocarcinomaEGFRALKHER2PIK3CABRAFMEKROS1RETMETFGFR1PTENPD-1/PD-L1NaPi2b

Paper: PMC4285848
